Gene lists read by software from the paper's tables and supplementary files (Rummagene). Names were converted to human gene symbols, whatever the organism studied; row order is not kept.

Genes (207): FKBP15, ANGPTL1, GNAI1, KCNQ5, S100B, NAA50, WNT3A, WHRN, CKB, DEAF1, SYT7, XRCC3, MYT1L, BAP1, DRD2, DLGAP4, XKR6, APBA1, F12, PCBP3, LRRC4, SERPINB9, ASXL3, CHL1, MBD5, SYT4, NRIP2, OLIG2, ZNF517, SYT5, CREBBP, CCKAR, KDM5A, PNRC1, VWA8, PHF14, ELN, CADPS, CALM2, WNT5B, CENPO, MSRA, ADD2, PDZD2, HEATR6, CAMK2N1, NCOA5, RMND5B, CAV2, KCNMA1, KDM6B, SMPD3, CCDC61, MARK1, BMAL2, BAG5, ANK3, DYRK1A, GGT1, ANGPT1, KCNQ4, POGZ, KANSL1, C17orf67, DPYSL3, SNTA1, CTNNB1, TRIP12, PTK7, SYT13, SSR2, NR3C2, NXPH1, MORN2, GPSM3, TMEM259, EIF3G, SOX7, TULP1, DYNC1H1, NCOA1, CACNA1E, NPM3, RORB, SSTR2, SLC6A1, TM9SF4, LRRC4C, DLGAP3, CACNA1H, VGLL4, NACC1, VLDLR, TCF7L2, VEZF1, ARHGEF10L, MAPT, SCN4B, BLK, MANBA, GRIP2, TSACC, CLEC18A, MARK3, IRF6, PTBP2, MYO16, GAS2L3, SLC30A9, HDLBP, KCNMB2, KIAA1549, BEND4, SYTL2, ARFGEF2, CREB3L4, GABRA6, TFPI, GRIA2, HNF4G, ADGRL2, GABRB2, TRAK2, NUDT12, NLGN1, LRRC4B, TEK, OPCML, NTM, ARHGEF25, PAGR1, NFAM1, EFHC1, TLK2, WNT5A, GRIN2B, NEGR1, PKP4, TNNI2, GABRB3, QRFPR, DSCAM, HECTD4, CCKBR, SYT9, ANK2, TESC, KCNQ2, TMEM33, AIM2, SCN1A, HDAC4, GATAD1, RNF130, GIGYF1, PAX3, TRAF7, KCNQ3, FZD7, DCAF4L1, SYTL1, WAC, C19orf47, SETD5, PRR12, PUM1, SATB1, KIAA0232, ACTG2, POU3F2, ASH1L, GPD1, PRSS37, CHD8, NKX2-2, LSAMP, WNT3, PBLD, DPYSL2, XRN2, MFHAS1, HIBCH, FOXP4, TBL1XR1, UCN, MAP1A, ANGPT4, FOXP1, MPP3, PLEKHM1, KLC1, RAD51C, CRH, CRHR1, AP2S1, NR6A1, SKI, DLGAP1, DIP2A, PHF2, PPP5C, MMS22L, BCL11A, NTNG2, MACROD2, FZD1, TRMT61A
Column: Table4.xlsx-Sheet1-HGNC
Caption: Click here for additional data file

Genes (323): NPM3, PORCN, NTM, IRF2BP1, SULF1, TRAK2, PABPC5, FOXN3, SATB1, PNRC1, MORN2, SRBD1, MAP1A, PHF21A, SSR2, WNT5A, SHANK2, MROH5, SYT4, EFHC1, GPD1, SPAST, NR3C2, CALM3, DNMT3A, NXPH1, RIPOR3, SCN2A, MFHAS1, SOX7, AIM2, PDLIM1, GRIA3, STXBP1, KCNMB1, CHD2, BLK, LYST, PKP4, NKX2-2, HMGCS1, CALM2, KCNMB2, SYTL1, ANGPT2, FOXP1, PPP5C, GRIK5, PAX5, TRMT61A, NUDT12, TAOK1, BCL11A, ANGPT1, ASPNAT, F12, PPP1R9B, TBR1, BAG5, TSACC, KLC1, XRN2, ADTRP, SYT2, LDB1, VGLL4, XKR6, DLGAP1, LPA, DPYSL2, RFX3, FKBP15, CACNA1H, ANGPT4, CORO1A, GPSM3, ELN, MPP3, GRIP2, CRH, GABRB3, TCF4, TEK, SPAG16, PTBP2, HNF4G, ADGRL2, TM9SF4, EIF2S2, MACROD2, LHB, SETD5, AP2S1, CREB3L4, SCN1A, LRRC4B, SLC30A9, KIAA1549, RMND5B, NAA50, MBD5, POGZ, KCNN2, GRIA2, CCDC32, CTNNB1, WNT3A, ADD2, SYNGAP1, KMT2C, MANBA, QRFPR, LZIC, TMEM33, CCKBR, S100B, FOXP2, KDM5A, MARK1, UBR1, SPDEF, SYT13, PRR12, WAC, DCAF4L1, CCDC61, SKI, KERA, GGT1, NRIP2, CHD8, CELF4, ASXL3, SLC6A1, KCNQ4, ANKRD11, MARK3, DPPA2, DYRK1A, ANK2, SMARCC2, CLEC18A, HDAC4, ARHGEF25, NLGN1, SRPK2, PHF2, CKB, NSD1, HDLBP, C17orf67, NACC1, GIGYF1, POU3F2, TSPYL2, KMT5B, MSRA, GATAD1, SYTL2, TBL1X, BEND4, UBE2Q1, ARFGEF2, CACNA1E, KDM5B, TRIM23, DEAF1, BAP1, ACTG2, PCBP3, LRRC4C, SHANK1, SSTR2, GAS2L3, ABITRAM, DIP2A, TENT2, ADNP, HIBCH, ZMYND8, DLGAP3, GFAP, KDM6B, CADPS, CHL1, SHANK3, NXPH3, SYTL3, SMPD3, OPCML, H3C14, ELOA2, TEKT1, TRIP12, PUM1, CREBBP, GABRA6, RFX4, FOXP4, NEGR1, NTNG1, SIN3A, NCOA5, RAI1, DRD2, TULP1, SNTA1, MUC2, NCOA1, WDR45, TESC, LSAMP, APBA1, CENPO, ASH1L, NFAM1, DPYSL3, C8orf74, FGF13, SYT7, COA8, HEATR6, KIZ, MED13L, KANSL1, NUP155, ELAVL3, PLEKHM1, HECTD4, POU3F4, TFPI, PBLD, DLGAP2, CAV2, MYO16, GABRB2, TCF20, ARHGEF10L, TRAF7, BMAL2, XRCC3, WNT3, KIAA0232, C19orf47, MYT1L, ZNF517, POLQ, SYT9, KMT2E, CAMK2N1, PDZD2, MDH1, NTNG2, KCNMA1, GRIN2B, RORB, RNF130, PPP2R5D, SRPRA, UCN3, GNAI1, NR6A1, WHRN, PHF14, IL36A, VWA8, TBL1XR1, UCN, ASXL2, MKX, NRXN1, IRF2BPL, FOXA1, LRRC4, CNKSR2, ANGPTL1, FZD1, MMS22L, ANK3, PNRC2, DLGAP4, PTEN, DSCAM, PINX1, TMEM259, MMP12, CCKAR, SCN4B, TCF7L2, VLDLR, CACNA2D3, WNT5B, CLUH, VEZF1, ASCL2, KCNQ2, MAP6, NKX2-4, ARID1B, KIRREL2, CRHR1, IRF6, TLK2, FZD7, ADGRB2, AKAP5, SERPINB9, KCNQ5, SOX11, EIF3G, DYNC1H1, TNNI2, PAX3, KLRG2, OLIG2, RAD51C, PRSS37, SYT5, PHF12, PAGR1, PTK7, MAPT, KCNQ3
Column: Table2.xlsx-Sheet1-HGNC
Caption: Click here for additional data file

Genes (148): PPP1R9B, SHANK3, TRIM23, LRRC4C, WDPCP, MED13L, NTM, CREBBP, SPAST, BLK, TLK2, DEAF1, PINX1, TRAF7, NACC1, ELAVL3, SETD5, AP2S1, TAOK1, WAC, KMT2E, SRPRA, DYRK1A, CADPS, WNT5B, KANSL1, CHD8, DNMT3A, KCNQ3, MSRA, GABRB2, PRR12, MYT1L, EIF3G, POGZ, MAPT, FOXP2, GNAI1, NSD1, ARID1B, TBR1, CRHR1, SHANK2, NCOA1, MROH5, XRCC3, NR3C2, DIP2A, KIZ, TM9SF4, ADTRP, SCN1A, CTNNB1, PHF21A, NKX2-2, KLC1, KDM5B, SATB1, DPYSL2, LDB1, STXBP1, NKX2-4, MANBA, MFHAS1, SLC30A9, HDAC4, PPP2R5D, BAG5, CKB, SRPK2, SKI, SMARCC2, KCNMA1, TCF20, KIAA0232, SIN3A, ASH1L, MARK3, NUP155, FOXP1, RORB, NUDT12, GIGYF1, TRMT61A, TCF7L2, PLEKHM1, KMT2C, MAP1A, MMP12, RAI1, MBD5, SYNGAP1, TEK, TRIP12, MACROD2, KMT5B, POU3F2, DCAF4L1, PHF2, PTK7, ANKRD11, XKR6, GABRB3, BEND4, ADNP, COA8, KCNN2, KDM6B, CHD2, NEGR1, C8orf74, MKX, SCN2A, CACNA2D3, MMS22L, CACNA1E, PPP5C, PHF12, PAX5, GRIN2B, XRN2, UBR1, WNT3, HDLBP, SOX7, TMEM33, SLC6A1, NRXN1, PTEN, DYNC1H1, CELF4, MDH1, TCF4, VEZF1, ZMYND8, HECTD4, RFX3, ASXL3, GFAP, IRF2BPL, DSCAM, TBL1XR1, PKP4, PTBP2, GRIA2, CORO1A, BCL11A, ANK2
Column: Table1.xlsx-Sheet1-HGNC
Caption: Click here for additional data file

Paper: PMC9510394
